Paper: PMC9059789
Gene lists read by software from the paper's tables and supplementary files (Rummagene). Names were converted to human gene symbols, whatever the organism studied; row order is not kept.

Column: MCS006203Bel.nxml--Germline
Genes (5): AKT1 ATM BAP1 EXT2 FANCD2

Column: MCS006203Bel.nxml--Kidney
Genes (23): AKT1 ATM BAP1 BAZ1A BTG1 CDK15 DSP EXT1 EXT2 FANCD2 GNA13 JAK2 LRP5 MAP3K14 NF1 NR3C1 NTRK3 NUP214 TENM2 TRIO VHL WNK1 XPC

Column: MCS006203Bel.nxml--Adnexal_metastasis
Genes (19): AFF2 AKT1 ATM BAP1 DSP EXT1 EXT2 FANCD2 FLT3 JAK2 KMT2D KMT2E LRP5 MAP3K14 NF1 PPP2R2B RYK SKOR1 VHL

Column: supp_mcs.a006203_Supplemental_Table_S1.docx-0-Gene
Caption: Supplemental Material
Genes (29): AFF2 ATM BAP1 BAZ1A BTG1 CDK16 DSP EXT1 EXT2 FANCM FLT3 GNA13 JAK2 KMT2D KMT2E LRP5 MAP3K14 NF1 NR3C1 NTRK3 NUP214 PPP2R2B RYK SKOR1 TENM2 TRIO VHL WNK1 XPC
